Gene lists read by software from the paper's tables and supplementary files (Rummagene). Names were converted to human gene symbols, whatever the organism studied; row order is not kept.

Genes (5): BAG6 C6orf47 CLIC1 GPANK1 MSH5
Column: v1.xml-Table_3-Treatment_group; v1.xml-Table_5-Treatment_group; v1.xml-Table_6-Treatment_group

Genes (6): BAG6 C6orf47 CLIC1 GPANK1 MSH5 PRB3
Column: 12550_2026_677_MOESM1_ESM.docx-0-Treatment_group2

Paper: PMC13545053
